Paper: PMC12216399
Gene lists read by software from the paper's tables and supplementary files (Rummagene). Names were converted to human gene symbols, whatever the organism studied; row order is not kept.

Column: 41467_2025_60745_MOESM1_ESM.pdf-1-Gene
Genes (10): ADAM22 ATG9A CD72 FCGR2A LPAR1 PALM ROR1 SCAP SEL1L UBAP1

Column: 41467_2025_60745_MOESM10_ESM.xlsx-Figure_8-Unnamed_1
Genes (6): CCL20 CXCL1 CXCL2 CXCL3 CXCL5 IL6
